Gene lists read by software from the paper's tables and supplementary files (Rummagene). Names were converted to human gene symbols, whatever the organism studied; row order is not kept.

Genes (18): APEX1, APEX2, CDA, CTPS1, DPYD, ERCC6, MSH2, NRAS, RAD50, RAD51, RAD54B, RRM1, SLC29A1, UCK2, XRCC1, XRCC3, XRCC4, XRCC5
Column: v1.xml-Table_2-Gene

Genes (11): CHEK1, CTPS1, DCTD, DPYD, RAD51, RAD54B, RRM1, RRM2, TK1, UCK2, XRCC1
Column: v1.xml-Table_3-Gene

Genes (7): APEX2, DCTD, ERCC6, RAD54B, RRM2, SLC29A1, TK1
Column: v1.xml-Table_4-Unnamed_0

Paper: PMC2871063
